Paper: PMC7318298
Gene lists read by software from the paper's tables and supplementary files (Rummagene). Names were converted to human gene symbols, whatever the organism studied; row order is not kept.

Column: GEPI-44-368.nxml--Gene
Caption: pathway as potential hereditary mutations. Pathway information was taken from Dexheimer (2013) and includes 8**4**  Top hits for genes in DNA repair pathways (p value (ap‐w) < 0.1), rows are ordered by p value of the allelic parity‐weighted testMLH1BLMERCC4XPCPOLLPOLD3XRCC3
Genes (7): BLM, ERCC4, MLH1, POLD3, POLL, XPC, XRCC3

Column: GEPI-44-368-s001.docx-3-Gene
Caption: Supporting information  Click here for additional data file
Genes (41): APEX1, BLM, DDB1, ERCC1, ERCC2, ERCC3, ERCC4, EXO1, MLH1, MLH3, MSH2, MSH3, MSH4, MSH6, MUS81, MUTYH, NBN, NEIL1, NLRP2, OGG1, PMS2, PNKP, POLB, POLD1, POLD2, POLD3, POLE, POLE3, POLL, POLM, RAD51B, RAD52, RBBP8, RDM1, RPRD1B, SMUG1, WRN, XPC, XRCC1, XRCC3, XRCC5
